Gene lists read by software from the paper's tables and supplementary files (Rummagene). Names were converted to human gene symbols, whatever the organism studied; row order is not kept.

Genes (22): RNF213, PIP, ABI1, NFKB1, BTG1, TJP2, CEACAM5, CFLAR, TFF1, IGFL1, PSCA, S100A3, SMU1, RASEF, MSMB, S100A7, ITGAV, PAPPA, HPGD, IFNGR1, CEACAM7, IL6
Column: gb-2008-9-5-r83.nxml--Symbol
Caption: highest differential expression in the cancer stem cell population, by up to four-fold (Table **1**)  Candidate genes whose expression is altered in the cancer stem cell populationPAPPANFKB1TJP2ABI1BTG1IL6CFLARSMU1S100A3C17orf27RASEFITGAVIFNGR1IGFL1MSMBPSCACEACAM5S100A7HPGDCEACAM7TFF1PIP

Paper: PMC2441469
